Gene lists read by software from the paper's tables and supplementary files (Rummagene). Names were converted to human gene symbols, whatever the organism studied; row order is not kept.

Genes (6): EIF2AK3, FSHB, ITGA11, PARP1, RSPO3, WNT9A
Column: v1.xml-Table_2-Target; v1.xml-Table_3-Target; v1.xml-Table_4-Target

Paper: PMC13634253
